Paper: PMC9980250
Gene lists read by software from the paper's tables and supplementary files (Rummagene). Names were converted to human gene symbols, whatever the organism studied; row order is not kept.

Column: media-2.xlsx-sT1_GDM_top_hits-Unnamed_7; media-2.xlsx-sT24_GDM_loci_in_T2D_by_sex-Unnamed_2; nihpp-2023.02.16.23286014v1.nxml--Nearest_gene
Caption: 9 regions had a 95% credible set containing 5 or fewer SNPs (Table 1, **Supplementary Table 1**)
Genes (13): ADCY5, NEDD1, CCND2, CMIP, MTNR1B, CDKAL1, TCF7L2, ESR1, SPC25, MAP3K15, CDKN2B, GCKR, PCSK1

Column: media-2.xlsx-sT1_GDM_top_hits-Unnamed_14
Caption: 9 regions had a 95% credible set containing 5 or fewer SNPs (Table 1, **Supplementary Table 1**)
Genes (10): SPC25, ESR1, CCND2, CMIP, GCKR, MTNR1B, ADCY5, CDKAL1, TCF7L2, MAP3K15

Column: media-2.xlsx-sT4_SNP2Gene_eQTL-Unnamed_3; media-2.xlsx-sT4_SNP2Gene_eQTL-Unnamed_4
Caption: 9 regions had a 95% credible set containing 5 or fewer SNPs (Table 1, **Supplementary Table 1**)
Genes (78): SPATA31H1, DEUP1, CGREF1, ATRAID, VSTM5, CREB5, RBKS, ABCG1, NRBP1, ABCA1, SNX17, PLXNA1, IFNA2, GPR150, CAST, CEP295, TPI1, CDKAL1, TAF1D, CD14, LIX1, ZNF512, ZNF513, LNPEP, IFNE, TNFSF13B, SLC36A4, GLRX, EIF2B4, GTF3C2, STARD10, ELL2, PPM1G, CCND2, CAD, LILRB4, MYLIP, MRPL33, KRTCAP3, PANX1, CWC15, IFNA10, BABAM2, MYLK, PCSK1, PLD3, FXN, HEPHL1, ADCY5, SLC4A1AP, ABHD1, MCTP1, BKGD, TCF7L2, IFNA14, G6PC2, TRIM54, GCKR, EFHD2, MBOAT1, FNDC4, SEC22A, KLF11, ERAP2, MRE11, GPN1, KHK, RIOK2, GPR83, SLC5A6, SREBF1, ANKRD49, IFT172, SUPT7L, MED17, SMCO4, FAT3, CMIP

Column: media-2.xlsx-sT9_metQTL_annot-Unnamed_3
Caption: 9 regions had a 95% credible set containing 5 or fewer SNPs (Table 1, **Supplementary Table 1**)
Genes (28): GCKR, SPC25, IRS1, MAP3K15, CDKN1C, UBE2E2, HNF4A, CDKAL1, HNF1A, CMIP, NEUROG3, ATP5F1E, NEDD1, ADCY5, SLC30A8, DUSP9, GPSM1, ARAP1, PCSK1, CDKN2B, TCF7L2, PPARG, ESR1, IGF2BP2, MTNR1B, CCND2, FTO, CAMK1D

Column: media-2.xlsx-sT10_SNP2Gene_Chromatin_Interac-Unnamed_9
Caption: 9 regions had a 95% credible set containing 5 or fewer SNPs (Table 1, **Supplementary Table 1**)
Genes (96): GTF3C2, TTC21B, BKGD, IFNW1, MXI1, HACD2, NOSTRIN, CAST, IYD, LRP2, FAT3, CERS6, SCN7A, SLC36A4, RGMB, SCN9A, TIGAR, HDGFL1, KHK, CEP295, GPR150, RIOK2, ELAVL2, TSPAN9, RHOBTB3, CAD, SMNDC1, ENDOD1, IFNA14, GPR83, ELL2, GCKR, MTNR1B, CDKN2B, PRMT8, MBTPS1, TECTB, SOX4, PARP11, MPV17, PREB, LIX1, IZUMO1R, PDCD4, DHRS9, TCF7L2, ERAP2, GAN, OSGIN1, VIP, FOSL2, MTMR2, PRL, HSBP1, OST4, TMEM214, SESN3, IFNA5, ADCY5, HEPHL1, CHORDC1, KDM4E, IFNE, SPC25, MRPL33, SYNE1, PLCG2, RFESD, SEMA5B, CDKAL1, ESR1, MYCT1, DYRK4, PPP1CB, G6PC2, ALK, SPATA9, SMC3, PCSK1, SPDYA, B3GALT1, ABCB11, MAPRE3, ABLIM1, ZNF512, GLRX, PLB1, CRACR2A, AMOTL1, XIRP2, TRMT61B, NRBP1, DEUP1, SMCO4, ERAP1, HABP2

Column: media-2.xlsx-sT22_Shared_variants_analysis_G-Unnamed_4
Caption: 9 regions had a 95% credible set containing 5 or fewer SNPs (Table 1, **Supplementary Table 1**)
Genes (27): MAP3K15, ADCY5, MTNR1B, ESR1, ARAP1, CMIP, GPSM1, UBE2E2, IRS1, CAMK1D, PCSK1, CDKAL1, CCND2, CDKN1C, FTO, SLC30A8, PPARG, HNF4A, TCF7L2, NEDD1, SPC25, DUSP9, GCKR, CDKN2B, NEUROG3, IGF2BP2, ATP5F1E
